Paper: PMC9737155
Source: Rummagene, which extracts columns of genes from supplementary tables. Genes are given as human symbols even where the study used another organism, and not in the table's order.

Column: ijms-23-15301.pdf-0-Gene_Name
Genes (32): ANG ANGPT1 ANGPT2 ARTN CCL13 CCL3 CCL7 COL18A1 CSF2 CSF3 EDN1 EGF ENG FGF2 FGFR1 FLT1 HGF HIF1A IGF1 IGFBP1 IGFBP2 IGFBP3 IL1A IL4 KDR LEP MMP8 PDGFA PDGFB PDGFC PDGFD PLAU

Column: ijms-23-15301.pdf-1-Gene_Name
Genes (13): PLG PRL PTX3 SERPINB5 SERPINE1 SERPINF1 TEK THBS1 THBS2 THPO TIE1 VEGFA VWF
